Gene lists read by software from the paper's tables and supplementary files (Rummagene). Names were converted to human gene symbols, whatever the organism studied; row order is not kept.

Genes (6): C12orf57, C2, C3, C5, C6, C9
Column: ao4c03109_si_001.pdf-3-C8

Paper: PMC11191568
